Source: Rummagene, which extracts columns of genes from supplementary tables. Genes are given as human symbols even where the study used another organism, and not in the table's order.

Genes (19): BTD CBLN2 CPT1C CTSV TMPRSS9 CYP27C1 ARFGEF3 ZFP36L1 ATP10A PEX14 EFHB LRRC39 SLC25A5 SYNM ADAMTS17 RPS6KA5 HGF DPP6 CRISP2
Column: 12864_2019_6228_MOESM2_ESM.xlsx-Table_S3-Unnamed_3
Caption: We calculated a pairwise “linkage disequilibrium” of CpG methylation (LD, r**2**)  Additional file 2: Table S1. Identified methylation haplotype blocks (MHBs) in sperm DNA methylation. Table S2. Identified highly variable methylated regions (HVMRs), hypomethylated conserved regions (Hypo CMRs) and hypermethylated conserved regions (Hyper CMRs). Table S3. Significant VMRs associated with bovine complex traits and the most significant meQTL within 1 Mb of these VMRs. Some meQTL were within the reproduction-related QTLs (https://www.animalgenome.org/cgi-bin/QTLdb/BT/index). Table S4. Sperm sample description. Table S5. Statistics summary of predicted transmitting ability (PTA) values and the accuracy for Bovine complex traits in association studies with VMRs

Paper: PMC6873545
